Paper: PMC4180722
Source: Rummagene, which extracts columns of genes from supplementary tables. Genes are given as human symbols even where the study used another organism, and not in the table's order.

Column: NIHMS59820-supplement-Supplementary_Table_5.csv--Protein; NIHMS59820-supplement-Supplementary_Table_3.csv--Protein; NIHMS59820-supplement-Supplementary_Table_4.csv--proteinName
Caption: the same protein are ranked higher. All scores and ranks are provided (Supplementary Tables 3-**5**)
Genes (73): ACVR1 AKT1 AKT2 ATM ATR AURKB CDC42BPA CDC42BPB CDK1 CDK19 CDK2 CDK5 CDK6 CDK7 CDK9 CHEK1 CHEK2 CHUK CSK EGFR EPHA2 FRK FYN GSK3A GSK3B IKBKB IRAK1 IRAK3 IRAK4 JAK1 LATS1 LCK LIMK1 LYN MAP3K20 MARK2 MET MLKL MST1R MTOR NEK1 NEK6 NEK9 NRBP1 PAK2 PAK4 PBK PLK1 PTK2 PTK2B PTK6 RIPK1 RIPK2 ROCK1 ROCK2 SCYL1 SCYL2 SCYL3 SNRK SRC SRPK1 STK24 STK3 STK33 STK39 TAOK1 TAOK3 TBK1 TLK1 TLK2 TNK1 ULK3 WNK1

Column: NIHMS59820-supplement-Supplementary_Table_2.csv--Protein
Caption: <10 (<1.5 minutes), validating 97% of the peptides (Online Methods, Supplementary Fig. 2 and **Supplementary Table 2**)
Genes (85): ABL1 ACVR1 AKT1 AKT2 ARAF ATM ATR AURKB CDC42BPA CDC42BPB CDK1 CDK19 CDK2 CDK4 CDK5 CDK6 CDK7 CDK9 CHEK1 CHEK2 CHUK CSK EGFR EPHA2 EPHB4 FER FRK FYN GSK3A GSK3B IKBKB ILK IRAK1 IRAK3 IRAK4 JAK1 LATS1 LCK LIMK1 LYN MAP3K20 MARK2 MET MLKL MST1R MTOR NEK1 NEK6 NEK7 NEK9 NRBP1 PAK2 PAK4 PBK PHKG2 PKN1 PKN2 PLK1 PTK2 PTK2B PTK6 RAF1 RIPK1 RIPK2 ROCK1 ROCK2 SCYL1 SCYL2 SCYL3 SNRK SRC SRPK1 STK24 STK3 STK33 STK39 TAOK1 TAOK3 TBK1 TLK1 TLK2 TNK1 ULK3 VRK1 WNK1
